Paper: PMC11232603
Source: Rummagene, which extracts columns of genes from supplementary tables. Genes are given as human symbols even where the study used another organism, and not in the table's order.

Column: peerj-cs-10-2096-s003.xlsx-DA1-Unnamed_16; peerj-cs-10-2096-s003.xlsx-DA2-Unnamed_16
Genes (16): RPS19, RPS24, RPS25, RPS23, RPS20, RPS13, RPS28, RPS27, RPS21, RPS18, RPS29, RPS16, FAU, RPS17, RPS15, RPS26
